Gene lists read by software from the paper's tables and supplementary files (Rummagene). Names were converted to human gene symbols, whatever the organism studied; row order is not kept.

Genes (529): IER3 PIM1 CDKN1C RABGAP1L FDFT1 FXYD6 F3 CDKN2B ABTB1 AGK DHX33 STAT2 MYOF ARHGEF3 THBS1 RALGDS PDCD4 NOXO1 CAT TSPAN31 SNAPC1 ASS1 CALML4 MRPL30 TM4SF1 ALKBH2 CCL24 ELAPOR2 DPYSL2 HAPLN1 WDR4 DUSP1 MICAL2 HMGN5 FADS1 OSBPL3 TLX2 VMP1 NOP16 PNPT1 RRP1 POLR3GL IQSEC2 SNX21 POLR1G MIX23 NPC2 CPLANE1 RRP15 PRICKLE4 PLK2 GRWD1 ZNF404 BTG2 CDC42EP3 TMEM135 TP53I3 BYSL SAV1 URB2 PIK3IP1 THBS3 NHSL3 PXDN CD70 DDIT4 LAMA1 NCAM1 BTBD2 TNS4 SQLE FOXD1 RPL26L1 SOX4 INAVA NEK10 ABCB9 PLD1 SOX17 SESN3 CENPV FBXL16 SLC27A1 FAM114A1 BMP5 ARL4C RASA4B KSR1 ACSF2 GTF2F2 MAF NDRG4 ARRB1 GP1BB ZDHHC12 IGFBP7 PIR MT1X SCG5 PLAUR EDN1 OPTN TP53 GTPBP4 SOCS3 MRC2 CADM3 UTP20 RGMB SLC2A3 GSN PCSK1N TMEM107 HOXB6 SCD5 FZD1 PRR4 SUSD6 CMTM4 ADAMTS6 FEZ2 ARHGEF28 SDC2 IL6R MVK YPEL3 ZC3H12A PAQR4 FLNC ULBP2 PLCD1 KRTAP2-3 PGPEP1 XPC RFX5 NSUN2 TIAM2 SERTAD4 TIMP2 RPIA RHPN1 BHLHE40 GLIPR1 CRIP2 DYSF PTPN14 COG3 SLC2A12 FBXO32 MTUS1 NREP SLC67A1 SYTL1 CCNG2 PDCD11 MICAL1 DDX10 ATAD3B ALOX5 TOMM40 PLEKHG4 CPE CAV1 DUSP10 TRO LYAR PTX3 G0S2 SAA2 PRR16 CXCL14 DUSP2 TNFRSF11B TSC22D1 ETV1 VWA5B2 ARHGAP28 PLAC8 TNS2 NOP14 MS4A15 SSH3 NKX3-2 UAP1 OLFML3 CD9 DOT1L CD109 CERS4 KRT34 PI3 CALCOCO1 TMSB4X VEPH1 PER1 PLSCR4 ACSS2 C1QTNF6 SREBF2 KRT17 BTG1 ALPP ECE2 DESI1 GXYLT2 ALDH3B1 PEX39 RC3H2 RGS16 MMP24 RBL2 LMCD1 RDH5 POLR3G IMPA2 LCTL RGS4 LZTS2 OSBPL10 MYO18A STARD4 LOXL4 MYO15B KLF6 NETO1 ZFP36 TCF4 RASA4 ZFP36L2 PAK1IP1 PNRC1 CHMP1B RRP9 EFHC1 CSDC2 FGF5 C1RL UCK2 APOBEC3F CEP97 LCLAT1 SIK1 HSPD1 RRP12 CAMK2D LRP1 CAVIN2 TMSB15A PHLDB1 RBP1 KLHL5 JUN SLC43A3 ATOSA TMEM201 WIPI1 TRIB2 IMP4 CCL2 CITED2 NFATC4 SLX9 SLC25A22 MAP3K12 EGR2 NLE1 CD180 BMP4 UCP2 IRF2BPL DPF3 HDAC5 TCN1 NR4A2 SPHK1 RMI2 F2R RAB4B SPRY2 HK2 INSIG1 ZNF236 APH1B MARCHF4 TUBA1A CTSF RABAC1 PPIF SVIL LRRN1 EFR3B TRMT6 TP53I11 KIF1A FKBP4 WDR77 CCL26 CCN2 MYBBP1A MLKL HSD17B7 EGR1 TLR4 SRM MRTO4 NCEH1 GPATCH4 TMEM38B ERBB2 D2HGDH PKP2 RTN4R RHOB SAT1 NRBP2 MXD4 ADAM12 KRT81 MACF1 NOLC1 CA2 NCF2 TRMT61A EDIL3 SOX9 LAMA5 MARCHF9 BRF2 NRSN2 NPAS2 ATF3 JUNB DPYSL3 DDR1 SNCB KISS1 LY6K IL17RC ACP6 CCDC86 SHOC1 PTP4A3 TMEM53 TNS3 STEAP1 DHCR7 ING4 GPR162 CLDN4 GMFG PTCH1 SNCG ITM2B ZNF860 DGKI SMOC1 KCNG1 SLC5A3 ADD3 ARHGAP29 NRIP3 PINK1 SLC12A7 IER2 DPH2 PPAT SCD JUP DHX37 SGK1 ZFP36L1 IDI1 BCAM MAGED4B FOS GTF2IRD2B MBNL2 PBXIP1 TOB1 CRYAB SLC19A1 NIP7 RGMA PFDN2 AMOT TFB2M SULT1A1 YRDC TGIF1 PHLDA1 BCL6 ANXA4 ZNF283 NOC2L EPS8L2 DUSP5 ETV6 EFEMP2 TP53INP1 CTPS1 CREB3L4 PLEKHB1 INSIG2 PLCE1 SLC35E2B HES1 BAZ2B MAGED2 DDX21 PARP10 P2RY11 MSMO1 S100A4 PRDM1 AP1S3 ABCC3 PNP NME3 HNMT CLIP3 PINX1 UACA LBH RPF2 SLC25A19 TNC FOSB ITGB8 MAGED4 IFIT1 PPAN MVD FADS2 CCN1 TNNT2 SLCO4A1 NR4A1 RALGPS2 IRF8 PHF21A CCBE1 FARSA RRS1 IGFBP5 S100A6 AIRIM TIMP3 TNFSF9 ESM1 WDR43 LSS MYORG AKR1C1 NDUFAF4 MIMS2 FRMD5 L1CAM TMEM175 ZNF608 PNO1 ITGA7 SANBR PCMTD1 SLC25A27 ADAMTS10 PTCHD4 HMGCR BAIAP3 TMEM177 IRF9 IGF2BP3 SEPTIN5 TNNC1 SEMA6B RAB6B AAMDC TNPO2 TFRC NOL6 PDP1 RHOBTB1 MAK16 MMP3 KLHL21 BTBD19 PLXNB1 MEIS3 EPHB6 SURF6 AKR1C3 GAS6 KCNQ3 TBC1D8 AKR1C2 PSORS1C1 AHNAK2 ERG28 MMP14 JUND CYP51A1 ZCCHC24 PNPLA3 GLI3 ODC1 LETM2 SHROOM3 C6orf15 WDR3 BCCIP NIPSNAP1 LGALS3 CYCS PRPS1 PCYOX1 NFKBIZ ANTXR2 CA11 TRIM22 CYBRD1 SORT1 GM2A KLHL22 FLNA DEPP1 YPEL2 ZNF641 LIMS2 COL9A2 SORBS2
Column: aay6515_Table_S1.xlsx-GFP_DEG-Differentially_Expressed_Genes_in_Cells_Overexpressing_GFP
Caption: aay6515_Table_S1.xlsx

Genes (213): LCTL IFI30 KLHL5 ANKRD13A SVIL SNCB ZNF860 ID3 GP1BB AHNAK2 CTDSPL EPHB6 TMSB4X TNFRSF11B DUSP1 SLC4A11 COL8A1 NETO1 NPAS2 PIR NRBP2 TLCD1 CAVIN2 ABCB9 CDKN1C CLDN4 LRP11 BTBD2 GSN TMEM107 INSIG1 LOXL4 TSC22D1 MSMO1 MAGED4 ID4 CDC42EP2 BMP4 ARHGAP29 CAV1 FADS2 SLC27A1 MYO15B CTXN1 IMMP1L EDN1 SYTL1 DUSP2 TGFBI CDKN2B SQLE F2R NRIP3 DHCR7 YPEL3 JUNB GMFG SREBF2 IER3 CD9 IDI1 NHSL3 KRT34 CCDC159 RDH10 HOXB3 CAV2 ADAMTS6 PLD1 MYOF RIGI TNS2 S100A4 FDFT1 CCL3L3 SLCO2B1 MMP3 ARRB1 SOX17 ZBTB43 SOX9 KRT81 DUSP5 COL13A1 S100A6 IMPA2 ABTB1 TGFB1I1 C1RL EFHC1 GRK5 NKX3-2 DGKI SH3TC2 EGR1 IGFBP7 SCD5 GAGE12B NICN1 RPL26L1 WIPI1 RHOBTB1 IL6R SLC2A11 ADAM12 CILK1 MXD4 SPRY2 FAM114A1 BMP5 LBH CCN2 ARHGEF1 IL17RC FOXD1 DDR1 SORBS2 RDH5 ID2 FEZ2 TM4SF1 PRR4 BCAM SNX10 JUND SLC29A2 ARL4C RMI2 ID1 LOXL1 CCDC80 RHOB NTRK3 CCL26 CTNNBIP1 ZFP36L1 ZFP36 APOBEC3F CCL24 MVD NCAM1 CHRNA9 TMEM175 STARD4 NR4A1 PRDM1 PBXIP1 ADAMTS10 LSS NR0B1 OSBPL3 KSR1 ZCCHC24 SLC67A1 TRIB2 HSD17B7 ZFP36L2 MACF1 SPHK1 SELENOT SMOC1 PHF10 SCG5 CD109 KISS1 ARHGEF28 PI3 G0S2 DEPP1 PAQR4 TUBA1A FRMD5 CA11 RALGDS C6orf15 C19orf81 AKR1C3 ADAM19 ABCC3 AREG RBP1 L1CAM FBXO32 CEP97 CDC42EP3 PDCD4 MICAL1 LYRM1 ITGB8 GM2A PLXNB1 KLF6 AKR1C1 MTMR11 PLPP4 FLNC GJB3 CTSF CCN1 FOS MYO7B CMTM4 DCLRE1C SH3BGRL SLC12A7 IGFBP5 DPYSL2 TLR4 SNCG SLC5A3 SCD ZNF608 KRT17
Column: aay6515_Table_S1.xlsx-G13R_DEG-Differentially_Expressed_Genes_in_Cells_Overexpressing_G13R
Caption: aay6515_Table_S1.xlsx

Genes (418): CRYAB SLC12A7 PER1 ZNF860 NPC2 DYSF DUSP1 MICAL1 MS4A15 LMCD1 JUP CCL26 CCL2 IDI1 LGALS3 KISS1 STARD4 ITGB8 RAB6B MTMR11 COL13A1 MMP24 CCN1 PIK3IP1 PTCHD4 ABCC3 C6orf15 C1RL PRR16 TP53 MAGED4B TMSB15A VWA5B2 BCAM PEX39 SUSD6 CD70 HES1 ASS1 TNNC1 TM4SF1 HMGN5 ADAMTS10 KLF6 NR4A2 SHROOM3 YPEL3 NME3 SERTAD4 ATOSA THBS1 RDH10 CADM3 PLCD1 SQLE THBS3 TCF4 PLEKHB1 SCD5 BMP4 ARHGEF1 CAVIN2 IFIT1 NCAM1 CDKN2B SVIL GXYLT2 RHOB DUSP5 MRC2 RHOBTB1 MAGED2 ETV6 PTP4A3 FZD1 ATF3 FADS1 ABTB1 SAA2 PNPLA3 SCD TBC1D8 LRP11 TNFRSF11B BTBD19 FLNA PTPN14 PHF21A SHOC1 RIGI ALOX5 JUNB LBH AAMDC DHCR7 CDKN1C MVD TMEM107 NRBP2 ING4 LCTL FOSB FADS2 LZTS2 TRIB2 POLR3GL MARCHF9 NPAS2 EPHB6 ERG28 APH1B CDC42EP2 EDIL3 PDCD4 PRR4 PAQR4 TMEM135 LRRN1 SIK1 DDR1 SNX21 GRK5 PLK2 NRSN2 STAT2 PKP2 LOXL1 DPYSL3 PGPEP1 SORT1 TLR4 ETV1 MTUS1 GAS6 CEP97 VMP1 HNMT CCN2 CTNNBIP1 SLC2A12 EDN1 IRF2BPL FOS SLC5A3 SAT1 ITGA7 RABGAP1L AMOT NFATC4 TGIF1 EFEMP2 DPYSL2 CPLANE1 ALPP TNNT2 CITED2 C1QTNF6 BCL6 IMMP1L TP53I3 RMI2 PIM1 F3 FBXO32 HOXB6 HMGCR EGR1 LAMA5 PLSCR4 EPS8L2 HSD17B7 JUND NR4A1 MAP3K12 ARL4C TMEM53 RFX5 CD9 CTDSPL F2R MYO15B HOXB3 COL9A2 CAV2 EGR2 MXD4 PLD1 MYOF SEPTIN5 SLC67A1 MVK PDP1 MAGED4 CD109 SORBS2 KSR1 ELAPOR2 UCP2 FAM114A1 PHLDA1 AKR1C2 INSIG2 CERS4 FRMD5 TGFB1I1 TUBA1A TLX2 TP53INP1 PIR IER2 SDC2 TIMP2 SPRY2 HAPLN1 IMPA2 PCSK1N PINK1 CHMP1B IGFBP7 APOBEC3F AKR1C3 SLC2A3 ZC3H12A SLC35E2B CREB3L4 RDH5 CPE NIPSNAP1 MBNL2 BAIAP3 PARP10 MMP14 CALCOCO1 ZFP36L2 SH3BGRL IGFBP5 NICN1 SLC2A11 OSBPL3 CAV1 DUSP2 GM2A CTSF TNS3 OPTN GMFG SAV1 ZFP36 RABAC1 DEPP1 NREP PSORS1C1 MSMO1 CAMK2D ZFP36L1 GJB3 RASA4B DDIT4 MYORG BTG2 BAZ2B XPC CLDN4 PLAC8 PCMTD1 TRO COL8A1 ARHGAP28 LOXL4 SLC29A2 CSDC2 SOX9 PTCH1 TSC22D1 SULT1A1 RGMA NETO1 MIMS2 PLCE1 TRIM22 WIPI1 SNCB S100A4 PRICKLE4 IRF9 INAVA NFKBIZ PCYOX1 EFHC1 YPEL2 RASA4 RBL2 L1CAM UACA RALGPS2 ACSF2 TMSB4X IER3 TIAM2 TNS4 JUN AREG C19orf81 NHSL3 CTXN1 KRT17 CDC42EP3 SOX17 D2HGDH MAF CYBRD1 TMEM175 KLHL22 AHNAK2 SYTL1 DUSP10 ARHGEF28 GPR162 CA11 CXCL14 SESN3 PRDM1 ZNF641 ACP6 SLCO2B1 PI3 TLCD1 ZDHHC12 TNFSF9 TCN1 BHLHE40 ACSS2 LRP1 PLXNB1 SLC27A1 SREBF2 RC3H2 TNS2 CAT LIMS2 RBP1 BTG1 CMTM4 NDRG4 BMP5 ADD3 ERBB2 MRPL30 NR0B1 RAB4B FXYD6 HDAC5 BTBD2 MYO18A AKR1C1 TIMP3 CCNG2 CCDC159 PXDN ZNF608 CCL3L3 FDFT1 GLI3 ARRB1 ALDH3B1 PHLDB1 PNRC1 ZCCHC24 GP1BB CILK1 SMOC1 TP53I11 PHF10 SNCG GTF2IRD2B SOCS3 INSIG1 RALGDS ABCB9 SSH3 CCL24 COG3 OLFML3 GSN LYRM1 TSPAN31 CYP51A1 CRIP2 MACF1 RHPN1 ITM2B CCBE1 NKX3-2 SEMA6B LSS IL17RC SOX4 SLC4A11 ARHGEF3 SANBR FBXL16 IQSEC2 CLIP3 RGS16 SGK1 ARHGAP29 RTN4R S100A6 MEIS3 SNX10 CD180 PBXIP1 TOB1 OSBPL10 SH3TC2 SLC25A27 ANXA4 KLHL5
Column: aay6515_Table_S1.xlsx-Up-Regulated_DEG-Differentially_Expressed_Genes_That_Are_Up-Regulated_in_Either_GFP_Or_G13R_Overexpressing_Cells
Caption: aay6515_Table_S1.xlsx

Paper: PMC7159918
